Paper: PMC12570259
Source: Rummagene, which extracts columns of genes from supplementary tables. Genes are given as human symbols even where the study used another organism, and not in the table's order.

Column: jo5c01680.nxml-3-atom
Genes (5): C4A, C7, C2, C5, C3
